Paper: PMC8042018
Source: Rummagene, which extracts columns of genes from supplementary tables. Genes are given as human symbols even where the study used another organism, and not in the table's order.

Column: 41419_2021_3672_MOESM1_ESM.docx-4-Gene
Caption: [1.176–4.116]; p = 0.014 and OS (hazard ratio, 1.559 [1.076–2.258]; p = 0.019) (Tables **S2**)  Supplementary tables S1-S6
Genes (8): TWIST1, CPA4, AGO2, AMIGO2, NRP1, SNAI1, HMGA2, ZEB1
